Paper: PMC10953353
Gene lists read by software from the paper's tables and supplementary files (Rummagene). Names were converted to human gene symbols, whatever the organism studied; row order is not kept.

Column: JNC-165-563.nxml-TABLE_2-Gene
Genes (34): PFKM, PMP2, SPTAN1, ENO2, ACTG2, SYNJ1, MOG, ME3, CPT1A, GFAP, PURA, GSTO1, DDAH2, DCTN1, HSD17B4, FTL, MAOA, MYH1, MAOB, TKT, COX6B1, ARF5, VAMP2, PGK1, TUBAL3, NSF, YWHAG, UBA1, NDUFB7, MAP1A, SEPTIN3, YWHAZ, RAB6A, ECH1

Column: JNC-165-563-s002.xlsx-BAR-PSP_Complete_list-Gene_Symbol
Genes (661): SIRT2, RNH1, PPP3CA, PIP4K2A, GPS1, ARL8A, PDXK, CDC37, NME1, AHCYL1, ETFA, H2AC20, TOM1L2, CHCHD3, INA, UBE2M, AK1, DDX17, PLP1, SNCG, OGDHL, RPS14, DNAJC11, RPL15, MDH2, PPIB, APOL2, ACTN1, NDRG2, DPYSL2, HLA-A, LAMA5, NEFM, PPP1CB, RPL29, KIF24, IARS2, PRSS1, ATP1A1, TRAP1, UQCRC2, HNRNPH1, A2M, ADD2, ECH1, PCBP2, LAMB2, IMMT, EZR, USP31, CLTC, SRSF6, NDUFA2, ARHGEF2, HSPA12A, SEPTIN8, MAP1A, FH, NCDN, CCT3, PCCA, CAMKV, PADI2, SLC17A7, AP2B1, NAPA, PHB2, LMNA, LMNB2, RAB3A, PEA15, ATP5ME, AKR7A2, NUDT3, C3, RAC3, PFN2, CADM2, FARSA, KRT14, ATP6V1B2, ATP6V1E1, NUCLEOLIN, YWHAQ, STXBP1, CUL4B, HARS2, CARNS1, DLD, RPL13, HSD17B4, RAB14, NEFH, RALB, TLN1, NDUFB7, HNRNPA3, ALDH4A1, GHITM, ATP2B1, GAPDH, UQCRB, RPL4, TALDO1, BCAS1, HSPA8, XRCC5, RTN4, SLC1A2, VAMP2, TUBB2A, TPM3, RTN1, APOE, SNAP91, DPYSL3, CTBP1, PCSK1N, VDAC1, GLUD1, PAK3, AK2, PRAF2, DHX9, FGG, FARSB, STARD9, PACSIN1, MYO5A, UBQLN2, NPTXR, PSMB6, PKM, SLC2A3, SH3BGRL3, MYH1, CEND1, TUBB4B, EIF4A3, FTL, DPYSL5, MOBP, ATP6V1H, PHKA1, DNAJC6, SEPTIN5, GNA13, DYNC1I1, CRYM, PFKP, H2AZ2, ALDOA, PARK7, COX6C, SLC25A27, CCT8, GNG5, SSBP1, GDI2, EPB41L2, CAPN1, PYGB, LRPPRC, RPS3A, TXNL1, SCRN1, ARF5, NDUFS3, CCT7, TBC1D3F, S100A13, CAPZA2, BASP1, ALDH9A1, PDXP, SCARB2, SLC25A12, VPS35, ARPC4, ARPC1A, THY1, RPS16, TCP1, GOT2, CRMP1, DSP, PC, SH3BGRL, SH3GLB2, GLUL, APP, SNCB, TPPP3, FLOT2, RPS19, IVD, COL1A2, HSPD1, ADD3, PRKCSH, ACYP2, CYCS, GCLC, RAB6B, GSTO1, NDUFB9, CNRIP1, RAB7A, ACOT7, SH3GL2, RUVBL2, CA2, GABRA1, PCBP1, RPL24, TPP1, WBP2, SLC25A6, GPR37L1, PRDX5, RPSA, CAMSAP3, PHYHIPL, EEF2, TNR, ERMN, YWHAH, SLC3A2, GPM6B, MTCH1, LAMP2, ACO2, SNRPF, FIS1, GDI1, AP2M1, RPL28, PMP2, NHERF2, STMN2, RAB4A, PURA, DNM3, SLC25A11, ATP1A2, HNRNPA2B1, HBD, ALDH6A1, HSPB1, HSPA9, LDHA, HSPA5, CNP, UBA1, CDH13, CNTN1, CAMK2A, DNM1L, TUBB, FGA, GSTM3, VCP, BDH1, PSAT1, ANXA11, RAB35, ATP5F1D, GLO1, MBP, PRKCG, NDUFB11, AP2A1, CANX, GAP43, ALDOC, LGI3, TKT, ATP6V1F, PTPRZ1, SOD2, NHERF1, ENDOD1, CAND1, TUBB2B, DLST, USP5, TLN2, BSN, ATP6V1G2, HSP90B1, NFASC, SYN1, RPL35, MUC19, CTNNA2, PDCD6IP, DLG1, GMFG, FASN, NDUFS7, NDUFV1, PCYT2, ALDH2, KRT1, PGRMC1, ATP1A3, STX1A, ENO2, MYO1D, ALDH7A1, NSF, ATP5PO, VCAN, NDRG1, LETM1, GOT1, AHSA1, DIRAS2, PLCB1, SFPQ, MOG, PRDX2, FABP5, ARF4, ATP5MF, VIM, ARL2, RAB6A, NDUFA5, PGLS, CRYZ, NEDD8, KBTBD11, PALM, JUP, SEPTIN3, NAPB, RAP1GDS1, SORD, CRAT, NCAM2, ACTG2, EEF1A2, SYNGR3, NAP1L4, NUDC, SYNJ1, ATP2A3, MLF2, KIF2A, CCT4, UBA52, MAP1B, TUBA1A, EMD, RPS6, L1CAM, GNB1, ATP5PB, GNAI1, ATP6V1A, SEPTIN11, YWHAB, PRDX3, CPNE8, HSP90AB1, HP, MAP6, TPPP, HSP90AA1, PRDX1, HSPG2, UBE2NL, MAP2, FLOT1, DIABLO, VAPB, PCCB, IDH3A, CTSD, HNRNPK, FLG2, NCAM1, SEPTIN4, SLC8A2, PTGDS, PTPRS, GNAO1, DPP6, SRI, DCD, LCK, BCAN, GRIA2, SRSF8, GFAP, CHMP4B, MYH10, TAGLN3, MT3, FXYD1, MT-CO2, AHCY, HSPA2, NDUFA13, DNM1, HAPLN3, TUBB3, ACAT1, LASP1, RPS18, CALD1, NDUFB4, ALB, RPL27A, NUCKS1, EEF1G, TUFM, STOM, RHOB, ARHGDIA, MYH9, NPEPPS, CD47, PPM1A, DDX3X, RPL26, OXCT1, CD33, ATP6V0A1, PPIA, ACTB, ABAT, NDUFB5, CAPZB, EHD3, HSDL2, LSAMP, YWHAZ, DDAH2, NDUFA9, ARF3, GLS, MAPT, CST3, ECHS1, PDIA3, MIF, NFS1, MAPK15, SPTAN1, MTCH2, TBCB, S100A11, PRNP, IDH2, SEPTIN7, AKAP12, OGDH, GNG7, CORO1A, SLC25A3, AKR1C2, STX1B, RPS3, TPI1, PFKM, SRSF1, AMPH, ATP5PD, GSN, PIP4K2B, RPS25, MSN, NDUFV2, ME3, SFXN1, PHB1, AP3B2, ARPC5L, ATP1B2, ATIC, PSMA5, CKB, QDPR, PGM2L1, OXR1, LIN7B, PREX1, CTNNB1, CCT6A, SIRPB1, DBN1, PBXIP1, RPL8, OPA1, CLTB, MAOA, NCAN, GDA, QNG1, CLU, DPYSL4, ATP5F1A, TRIM2, GPM6A, LDHB, VDAC2, PGK1, PEBP1, AIFM1, SV2A, CS, PRDX6, ACTR1A, ATP2B2, SORBS1, SPTBN2, SUCLA2, IGSF21, FKBP4, HNRNPM, VSNL1, AQP4, LAMC1, HNRNPD, SNAP25, ATP5F1B, COX4I1, OLA1, PMPCA, HSPA4L, GPI, DCTN2, MCCC1, RAB3D, NRGN, FSCN1, SLC12A5, LANCL1, TUBA4A, GNG3, UCHL1, PLEC, CNTNAP1, PDHB, DNAJB2, ADD1, TIMCC, MYL6, FGB, NIPSNAP1, REEP5, NCKIPSD, PSMC5, DCLK1, DCTN1, RPH3A, RPS28, PGD, TUBAL3, TPM4, ANXA5, PPP2R1A, PDHA1, CPT1A, AK3, RPS9, KRT5, SPTBN1, PTPN11, PACSIN2, NDUFS1, COX5A, DLG2, ATP1B1, GUK1, ETFB, DYNC1H1, HSD17B10, EPB41L1, NNT, KRAS, PHGDH, MDH1, RUFY3, ANK2, UQCR10, FTH1, BLVRB, CAPNS1, ALDH5A1, ATP5F1C, ACOT13, GNG2, HK1, NEFL, KRT2, MVD, ME1, KRT10, COL1A1, H2BC21, HBB, NUCB1, TNS4, SKP1, SYNGR1, EIF2S1, DDAH1, COX7A2, ANXA6, H1-3, GRIPAP1, CNDP2, AKR1B1, OTUB1, KLHDC10, ATP6AP1, NCKAP1, SYP, CRYAB, MAPK1, YWHAE, UQCRC1, HINT2, MARCKSL1, RAB5C, EPB41L3, RPS21, TUBB4A, TXN, PGM1, RPS2, DECR1, YWHAG, KRT9, NDUFS2, GNB2, LAP3, ATP5MG, HAPLN2, EPHX1, TPM1, OPCML, HAPLN1, FBXO2, COX6B1, PFN1, PRRT2, DLG4, ACTN4, IGSF8, MAOB, EIF4A2, ENO1, HADHB, RHOC, PCMT1, EIF4B, CAMK4

Column: JNC-165-563-s002.xlsx-BAR-PSP_Filtered_list-Unnamed_5
Genes (111): ACO2, CCT8, SIRT2, MOG, TUBB2B, OPCML, NDUFB7, HSPB1, TUBAL3, CS, PFKM, FTL, ME3, ARF3, ARPC4, SOD2, RPS9, HAPLN1, DLD, SLC17A7, DNAJB2, NCAM1, DPYSL3, SEPTIN5, ETFB, ECH1, TNR, SYNGR3, GOT2, MYH9, SLC1A2, ADD2, DHX9, GNAI1, GNB2, HADHB, PALM, IMMT, SEPTIN11, UBA52, OXCT1, MAOB, PURA, CPT1A, NDUFS2, ENO2, PRDX1, NAPA, ACAT1, COX5A, DCTN1, UBA1, ACTG2, CNTNAP1, ATP1B1, SYNJ1, HSP90B1, ATP6V0A1, RPS19, HNRNPM, PGK1, RAB6A, TALDO1, ARF5, VAMP2, ARHGEF2, TKT, ACTN1, DLST, PRDX6, RPL4, MAP1A, NSF, PIP4K2A, TRAP1, COX6B1, GSTM3, SPTBN2, NNT, GLUL, GPM6A, CHCHD3, CNDP2, HSD17B4, YWHAG, SEPTIN3, DDAH2, CRYZ, PMP2, CRYAB, NUCLEOLIN, NAPB, GSTO1, CHMP4B, PRKCSH, RPSA, SPTAN1, SPTBN1, HNRNPK, ALDH9A1, YWHAZ, TPPP, ACTN4, MYH1, CANX, MAPT, VCP, DPYSL4, SLC25A11, GFAP, MAOA

Column: JNC-165-563-s002.xlsx-BAR-PSP_Filtered_list-Tissue-based_map_of_the_human_proteome
Genes (112): HAPLN1, DPYSL3, ARPC4, ATP6V0A1, ALDH9A1, TUBAL3, UBA1, OXCT1, DNAJB2, PRKCSH, HNRNPK, ARF3, SIRT2, PGK1, DHX9, HSPA1A, CRYZ, HSD17B4, CNDP2, CHMP4B, PFKM, CHCHD3, ATP1B1, CBR1, IMMT, ME3, PIP4K2A, PURA, SLC25A11, CNTNAP1, COX5A, RPL4, TALDO1, ECH1, SYNGR3, MAOB, GLUL, UBA52, MAPT, HNRNPM, GNAI1, GSTM3, CKMT1A, DCTN1, DDAH2, RPS9, CANX, MAOA, NDUFB7, PRDX6, SPTBN1, TUBB2B, TPPP, ARHGEF2, CS, MYH9, HSP90B1, GSTO1, ARF5, TUBA8, TNR, SLC17A7, RPSA, ENO2, VAMP2, TKT, RPS19, GPM6A, NCAM1, PRDX1, ACTG2, PMP2, ACAT1, MAP1A, MYH1, NAPA, HADHB, NUCLEOLIN, ACO2, CPT1A, DLD, FTL, CCT8, GOT2, OPCML, ETFB, NAPB, NNT, COX6B1, ACTN4, GNB2, DLST, ADD2, YWHAG, RAB6A, ACTN1, HSPB1, YWHAZ, SYNJ1, VCP, GFAP, MOG, CRYAB, PALM, NSF, TRAP1, NDUFS2, SPTBN2, SOD2, SPTAN1, SLC1A2, DPYSL4

Column: JNC-165-563-s002.xlsx-BAR-PSP_Filtered_list-A_subcellular_map_of_the_human_proteome
Genes (82): RAB6A, CRYAB, SPTBN2, ADD2, DNAJB2, FTL, HAPLN1, CHCHD3, HSP90B1, PIP4K2A, SPTBN1, PRDX6, NSF, SIRT2, PFKM, SEPTIN5, MAPT, ACTN1, RPL4, NCAM1, RPSA, TPPP, CANX, IMMT, NUCLEOLIN, DHX9, PRKCSH, HSPA1A, MAOA, HNRNPK, MAOB, HSD17B4, GNAI1, ACO2, CCT8, CS, DCTN1, SPTAN1, CNDP2, SYNGR3, CBR1, GNB2, SYNJ1, TUBB2B, HNRNPM, COX6B1, ACTN4, UBA52, NAPA, TRAP1, ACAT1, ALDH9A1, ENO2, MYH9, ECH1, VCP, TKT, DPYSL3, CPT1A, MAP1A, CRYZ, NAPB, GLUL, NDUFS2, NNT, DDAH2, UBA1, HSPB1, OXCT1, TUBA8, SEPTIN3, GSTM3, TALDO1, DLD, GFAP, PALM, CNTNAP1, ETFB, DPYSL4, PRDX1, HADHB, ATP6V0A1

Column: JNC-165-563-s002.xlsx-Protein_Atlas_V20_1-Gene
Genes (113): TUBA8, CANX, DPYSL4, CCT8, YWHAZ, FTL, SYNGR3, MAP1A, SYNJ1, CNDP2, CHCHD3, ALDH9A1, NNT, GPM6A, MAPT, GOT2, UBA1, NUCLEOLIN, TKT, NAPA, TPPP, NSF, TNR, HNRNPK, GSTM3, GLUL, CNTNAP1, GNAI1, ADD2, YWHAG, SLC1A2, PRKCSH, RPS19, SLC25A11, ACAT1, NAPB, ARHGEF2, NDUFB7, CKMT1A, SPTBN1, ENO2, PRDX1, NCAM1, MOG, RPSA, ME3, SIRT2, DLD, ETFB, COX6B1, GFAP, HSPB1, GNB2, HSPA1A, DHX9, MYH9, SPTAN1, PRDX6, TRAP1, MAOB, PGK1, TUBAL3, HADHB, ECH1, RAB6A, COX5A, PMP2, VCP, HSP90B1, PALM, OPCML, DCTN1, TALDO1, SOD2, GSTO1, ACTG2, ARF3, CKMT1B, IMMT, SPTBN2, HAPLN1, ATP1B1, CBR1, DDAH2, DLST, ACTN1, ATP6V0A1, VAMP2, CPT1A, CS, ACTN4, PFKM, ACO2, CHMP4B, DPYSL3, TUBB2B, PIP4K2A, UBA52, RPS9, DNAJB2, OXCT1, ARPC4, HNRNPM, RPL4, PURA, HSD17B4, ARF5, MAOA, MYH1, NDUFS2, CRYAB, CRYZ, SLC17A7

Column: JNC-165-563-s002.xlsx-Protein_Atlas_V20_1-Ensembl
Genes (116): NSF, GSTM3, VAMP2, HADHB, SEPTIN5, ACTG2, SLC25A11, ACTN4, FTL, NUCLEOLIN, CCT8, DPYSL3, COX6B1, SPTBN2, RPSA, CS, GNB2, TKT, OXCT1, NNT, NAPA, ETFB, NDUFS2, OPCML, PGK1, DNAJB2, PMP2, SLC17A7, SIRT2, RPL4, PURA, CNTNAP1, CRYAB, DDAH2, TUBB2B, ENO2, YWHAG, SYNJ1, ATP1B1, MYH1, DPYSL4, YWHAZ, ARF3, IMMT, TUBAL3, PRDX1, CNDP2, PRKCSH, SEPTIN2, HSD17B4, ADD2, TPPP, RPS19, MAPT, SYNGR3, NCAM1, TALDO1, CBR1, CHMP4B, MAOA, COX5A, RAB6A, TRAP1, CHCHD3, ACO2, HSP90B1, HNRNPK, GFAP, PRDX6, CKMT1B, MAOB, RPS9, CANX, CKMT1A, UBA1, MYH9, HNRNPM, ARPC4, GLUL, MAP1A, SPTBN1, ALDH9A1, NDUFB7, CPT1A, ARHGEF2, ECH1, ACTN1, HSPB1, VCP, DLST, DHX9, SPTAN1, GNAI1, DCTN1, PIP4K2A, PFKM, SEPTIN11, SLC1A2, HSPA1A, ME3, GOT2, ACAT1, SEPTIN3, DLD, TUBA8, HAPLN1, PALM, GPM6A, GSTO1, CRYZ, UBA52, TNR, NAPB, MOG, ATP6V0A1, ARF5

Column: JNC-165-563-s002.xlsx-Protein_Atlas_V20_1_Brain_tiss-Gene
Genes (103): SYNJ1, YWHAG, SPTBN2, COX5A, PGK1, TPPP, CS, ME3, CRYZ, MAOA, GOT2, ARHGEF2, COX6B1, NDUFS2, CHCHD3, CHMP4B, NAPA, CKMT1A, ACAT1, PIP4K2A, GNAI1, DCTN1, CNDP2, RAB6A, HSPA1A, HSPA1B, MYH1, IMMT, ETFB, PFKM, SLC25A11, SPTAN1, CBR1, SEPTIN5, NCAM1, SEPTIN3, SPTBN1, TUBA8, TRAP1, NSF, SYNGR3, ECH1, NNT, PALM, FTL, ACTN4, MAPT, SIRT2, ACTN1, DHX9, HSP90B1, TKT, DPYSL3, HAPLN1, CKMT1B, DPYSL4, SEPTIN2, GPM6A, UBA1, ALDH9A1, YWHAZ, CANX, ACO2, RPSA, GSTO1, RPL4, HNRNPM, CCT8, CRYAB, UBA52, DLST, ADD2, NUCLEOLIN, VCP, HNRNPK, SLC17A7, ENO2, HSD17B4, HSPB1, CPT1A, ATP6V0A1, MOG, DLD, SLC1A2, MAOB, PRDX6, GLUL, GNB2, PRKCSH, TUBB2B, NAPB, PRDX1, MAP1A, MYH9, HADHB, NDUFB7, GSTM3, ACTG2, GFAP, ATP1B1, OXCT1, SEPTIN11, TNR

Column: JNC-165-563-s002.xlsx-Protein_Atlas_V20_1_Brain_tiss-Gene_name
Genes (100): ACTN1, HSP90B1, MAPT, GNAI1, CCT8, RPSA, UBA1, RAB6A, MAP1A, HSPB1, ME3, SLC1A2, ETFB, DLD, PRDX1, NDUFB7, SPTAN1, SIRT2, COX5A, ADD2, CHMP4B, PRDX6, UBA52, NCAM1, ENO2, TRAP1, SPTBN1, ACO2, ACTG2, MOG, NUCLEOLIN, CNDP2, HSPA1B, MAOB, DHX9, DPYSL3, SYNJ1, TNR, FTL, SYNGR3, TUBA8, CBR1, ATP6V0A1, PALM, ACTN4, MAOA, IMMT, TPPP, HAPLN1, RPL4, CPT1A, CKMT1B, HNRNPK, SPTBN2, SLC17A7, ATP1B1, SOD2, CS, YWHAG, TUBB2B, CHCHD3, HSD17B4, YWHAZ, ACAT1, CRYZ, DCTN1, OXCT1, GSTO1, PGK1, COX6B1, HNRNPM, NAPB, CANX, GOT2, DLST, HSPA1A, NNT, NAPA, CKMT1A, SLC25A11, NSF, GSTM3, ECH1, TKT, VCP, HADHB, CRYAB, MYH9, NDUFS2, MYH1, ALDH9A1, GLUL, GPM6A, GFAP, GNB2, ARHGEF2, PFKM, PRKCSH, DPYSL4, PIP4K2A
